Source: Rummagene, which extracts columns of genes from supplementary tables. Genes are given as human symbols even where the study used another organism, and not in the table's order.

Genes (11): IFITM2, IRF7, LCN2, LTBR, MUC5AC, MYD88, PARP14, STAT2, TNFRSF12A, TRAF4, USP18
Column: fimmu-14-1181121.pdf-5-IRAK3

Genes (23): AZI2, IFI27, IFITM1, IFITM2, IFITM3, IFNAR1, IFNAR2, IKBKE, IRAK1, IRF3, IRF7, JAK1, MAVS, MYD88, OAS2, SP100, STAT1, TANK, TBK1, TBKBP1, TRAF3, TREX1, TYK2
Column: fimmu-14-1181121.pdf-6-STAT2

Genes (23): AZI2, IFI27, IFITM1, IFITM2, IFITM3, IFNAR1, IFNAR2, IKBKE, IRAK1, IRF7, JAK1, MAVS, MYD88, OAS2, SP100, STAT1, STAT2, TANK, TBK1, TBKBP1, TRAF3, TREX1, TYK2
Column: fimmu-14-1181121.pdf-6-IRF3

Genes (6): CYP1B1, DUOX2, NOS2, PML, PSMA3, PSMB8
Column: fimmu-14-1181121.pdf-7-GGT6

Genes (6): CCL2, CCL7, CCL8, CX3CL1, CXCL11, CXCL9
Column: fimmu-14-1181121.pdf-8-Unnamed_2

Genes (22): AZI2, IFI27, IFITM1, IFITM2, IFITM3, IFNAR1, IFNAR2, IKBKE, IRAK1, IRF3, IRF7, JAK1, MYD88, OAS2, SP100, STAT1, STAT2, TANK, TBK1, TBKBP1, TRAF3, TREX1
Column: fimmu-14-1181121.pdf-9-Unnamed_1

Genes (22): AZI2, IFI27, IFITM1, IFITM2, IFITM3, IFNAR2, IKBKE, IRAK1, IRF7, JAK1, MAVS, MYD88, OAS2, SP100, STAT1, STAT2, TANK, TBK1, TBKBP1, TRAF3, TREX1, TYK2
Column: fimmu-14-1181121.pdf-9-Unnamed_10

Genes (22): AZI2, IFI27, IFITM1, IFITM2, IFITM3, IFNAR2, IKBKE, IRF3, IRF7, JAK1, MAVS, MYD88, OAS2, SP100, STAT1, STAT2, TANK, TBK1, TBKBP1, TRAF3, TREX1, TYK2
Column: fimmu-14-1181121.pdf-9-Unnamed_20

Genes (9): CXCL9, IFNG, IL10, IL18, IL1A, IL1B, IL33, IL6, SPACA9
Column: fimmu-14-1181121.pdf-10-Unnamed_4

Genes (20): FUT1, IFI27, IFITM1, IFITM2, IFITM3, IFNAR1, IFNAR2, IKBKE, IRF3, IRF7, JAK1, MAVS, MYD88, SP100, STAT1, STAT2, TANK, TBK1, TREX1, TYK2
Column: fimmu-14-1181121.pdf-13-Unnamed_1

Genes (12): CASP1, CD274, CHUK, IDO1, IKBKB, NFKBIA, NLRP3, NR2C2, RELA, TAB2, TAB3, TRAF6
Column: fimmu-14-1181121.pdf-15-NFKB1; fimmu-14-1181121.pdf-15-NFKB1_1; fimmu-14-1181121.pdf-15-NFKB1_2

Genes (12): CASP1, CD274, CHUK, IKBKB, IL10, NFKBIA, NLRP3, NR2C2, RELA, TAB2, TAB3, TRAF6
Column: fimmu-14-1181121.pdf-15-NFKB1_3

Paper: PMC10349640
